Gene lists read by software from the paper's tables and supplementary files (Rummagene). Names were converted to human gene symbols, whatever the organism studied; row order is not kept.

Genes (10): CCR5, CSF2, CXCL8, IFNG, IL10, IL1B, IL4, IL6, NLRP3, TNF
Column: Table_2.xlsx-Sheet1-Unnamed_0
Caption: Click here for additional data file

Genes (1290): A2M, AAGAB, ABCA1, ABCB1, ABCC1, ABCE1, ABCG2, ABHD12, ABT1, ACE, ACHE, ACIN1, ACKR2, ACP1, ACTA1, ACTC1, ACVR2A, ACVR2B, ACVRL1, ADA, ADAM10, ADAR, ADCY10, ADH1B, ADRB2, AGAP1, AGER, AGO2, AGTR2, AHR, AIFM1, AKAP8L, AKAP9, AKR1A1, AKR1B1, AKT1, ALB, ALDH1A1, ALDH9A1, ALK, ALOX15, ALPL, ALPP, ALYREF, AMPD1, ANGPT2, ANK1, ANPEP, ANXA5, AOC1, AP1G1, AP2A2, AP2M1, AP2S1, AP4B1, APAF1, APC, APEX1, APOA1, APOA2, APOA4, APOB, APOBEC1, APOBEC3G, APOC2, APOC3, APOE, APOH, APP, AQR, AR, ARF6, ARG1, ARID2, ARL2, ARNT, ARPC2, ARX, ATF1, ATF2, ATF3, ATF4, ATL1, ATM, ATN1, ATP1A2, ATP1A3, ATP2A2, ATP6AP1, ATP7A, ATR, B2M, B4GALNT1, BAD, BAG2, BAG3, BAG5, BAK1, BARD1, BAX, BCAM, BCAP31, BCAS3, BCHE, BCL2, BCL2A1, BCL2L1, BCL2L11, BCL2L15, BCL2L2, BCL6, BCLAF1, BDNF, BGLAP, BID, BIRC2, BIRC3, BIRC5, BMI1, BMP1, BMP2, BMP4, BMP6, BNIP3, BRAF, BRCA1, BRCA2, BRD4, BSCL2, BSG, BTRC, C4A, C9orf72, CA2, CA9, CACNA1B, CACYBP, CAD, CADM1, CALCA, CALM3, CALR, CAMP, CAPN1, CAPN2, CAPRIN1, CASP1, CASP14, CASP2, CASP3, CASP4, CASP6, CASP7, CASP8, CASP9, CAT, CBS, CCL11, CCL19, CCL2, CCL21, CCL3, CCL4, CCL5, CCL7, CCN2, CCNA2, CCNB1, CCND1, CCND2, CCND3, CCNH, CCNK, CCNT1, CCR3, CCR4, CCR5, CCR6, CCR8, CCT2, CCT4, CCT7, CD14, CD19, CD1A, CD24, CD274, CD28, CD36, CD4, CD40, CD40LG, CD44, CD47, CD55, CD58, CD59, CD68, CD79A, CD79B, CD80, CD86, CD9, CD99, CDC25A, CDC25C, CDC5L, CDC73, CDCA7, CDH1, CDH3, CDK1, CDK2, CDK20, CDK4, CDK6, CDK9, CDKN1A, CDKN1B, CDKN1C, CDKN2A, CDKN2B, CDKN2C, CDKN3, CEBPB, CEP290, CES1, CES2, CETP, CFD, CFH, CFI, CFL1, CFLAR, CFTR, CGB5, CHAMP1, CHD2, CHDH, CHEK1, CHEK2, CHGA, CHKA, CHRDL1, CHST9, CHUK, CKS1B, CLCN4, CLCN5, CLP1, CLU, CNGA1, CNGB1, CNR1, CNTF, COL14A1, COL17A1, COL18A1, COL4A5, COMT, COPA, COPB2, CPA3, CPSF1, CPSF7, CRAT, CREB1, CRHR1, CRHR2, CRNKL1, CRP, CRYM, CSF1, CSF2, CSF3, CSN1S1, CSNK2A2, CST3, CTBP1, CTCF, CTLA4, CTNNA1, CTNNB1, CTNND1, CTSB, CTSC, CTSG, CTSL, CTTN, CUL1, CUL3, CXCL1, CXCL12, CXCL8, CXCL9, CXCR3, CYB5A, CYB5R3, CYBA, CYBB, CYCS, CYP19A1, CYP1A1, CYP1A2, CYP20A1, CYP27B1, CYP2A6, CYP2B6, CYP2C19, CYP2C8, CYP2C9, CYP2D6, CYP2E1, CYP3A4, CYP3A5, CYP7A1, DARS1, DCN, DDB1, DDIT3, DDR2, DDX17, DDX21, DDX39A, DDX39B, DDX3X, DDX5, DDX6, DEAF1, DEDD, DEFB1, DES, DFFA, DFFB, DGAT1, DHFR, DHPS, DHRS11, DHX15, DHX38, DHX9, DIABLO, DICER1, DKC1, DLD, DLX1, DLX2, DMD, DMRT1, DNAH8, DNAH9, DNAJB1, DNM2, DNMT3A, DPP4, DRD1, DRD2, DSPP, DST, DYNLL1, E2F1, EBF1, EBF2, EBF3, EBNA1BP2, EDN1, EED, EEF1A1, EEF2, EFTUD2, EGF, EGFR, EGR1, EIF2AK2, EIF3B, EIF3D, EIF3E, EIF3F, EIF3H, EIF3I, EIF3J, EIF4A3, EIF4B, EIF4EBP1, EIF4G2, ELAVL1, ELF3, ELK1, ELP1, ENG, ENO1, ENO2, ENOPH1, ENPP3, EPAS1, EPHX2, EPO, EPRS1, ERBB2, ERBB3, ERCC1, ERCC2, ERCC3, ERCC4, ERCC5, ERCC6, ESR1, ESR2, ESRRB, EWSR1, EZH2, F13A1, F2, F3, F5, F8, F9, FADD, FAM120A, FANCD2, FAS, FASLG, FBN1, FCER2, FCGR3A, FDFT1, FES, FGF2, FGF9, FGFR1, FGFR2, FGFR3, FH, FHL2, FLT1, FLT3, FMOD, FMR1, FOLH1, FOLR1, FOS, FOXO1, FOXO3, FOXP1, FTO, FUS, FYN, FYRD1, G6PD, GABBR1, GADD45A, GAL, GALK1, GATA1, GATA2, GATA3, GBA1, GCGR, GDF15, GFAP, GHRL, GHSR, GLA, GLDC, GLI1, GLI3, GLUD1, GLUL, GNA11, GNAI1, GNAI3, GNB2, GNL3, GOT2, GPT, GRM2, GRM3, GSC, GSDMA, GSK3B, GSR, GSTM1, GSTP1, GTF2I, GUSB, GYPA, GZMB, H1-2, H2AX, H2BC21, H6PD, HBA1, HBA2, HBB, HBG2, HCN1, HDAC1, HDAC2, HDAC3, HDAC6, HDAC9, HELLS, HEXIM1, HGF, HIF1A, HK2, HLA-A, HLA-B, HLA-DQA1, HLA-DRB1, HMGB1, HMGCR, HMOX1, HNF4A, HNF4G, HNRNPA0, HNRNPA1, HNRNPA2B1, HNRNPA3, HNRNPC, HNRNPF, HNRNPH1, HNRNPH2, HNRNPH3, HNRNPK, HNRNPL, HNRNPM, HNRNPR, HNRNPU, HNRNPUL1, HP, HPRT1, HRAS, HSD11B1, HSD11B2, HSD17B12, HSD17B13, HSP90AA1, HSP90AB1, HSP90B1, HSPA1A, HSPA4, HSPA5, HSPA8, HSPB1, HSPD1, HSPE1, HSPG2, IAPP, ICAM1, ICAM5, ICOSLG, IDH1, IDH2, IDO1, IFI16, IFI27, IFIH1, IFNA1, IFNA2, IFNB1, IFNG, IFT57, IFT88, IGF1, IGF1R, IGF2, IGF2BP3, IGFBP1, IGFBP2, IGFBP3, IGFBP5, IGFBP7, IK, IKBKB, IKBKG, IL10, IL11, IL13, IL15, IL17A, IL18, IL1A, IL1B, IL1R1, IL1RN, IL2, IL2RA, IL3, IL4, IL5, IL6, IL6R, IL6ST, IL7, ILF2, ILF3, IMMT, INPP4B, INS, IRF3, IRF4, ISG15, ISL1, ITGA2, ITGA4, ITGB1, ITIH4, ITK, ITPR1, IVL, JAG1, JAK2, JAK3, JCHAIN, JUN, KAT5, KCNA2, KCNJ2, KCNJ6, KCNK5, KCNN4, KCNQ1, KDM4B, KDM4C, KDR, KHDRBS1, KHSRP, KIF1B, KIF5B, KIT, KITLG, KLF4, KLF5, KLK3, KLK4, KLLN, KPNA2, KRAS, KRT19, KRT20, KRT7, KRT86, KYAT3, LACTB, LAG3, LAMA2, LARP1, LARP7, LCAT, LCK, LDHB, LDLR, LEF1, LEP, LGALS1, LGALS3, LGALS4, LIF, LIPC, LITAF, LMNA, LMNB1, LONP1, LOX, LPL, LRIG1, LRP2, LRRFIP1, LSAMP, LSM2, LSP1, LTF, LYN, MAGEA1, MAGOH, MAL, MAN2A1, MANF, MAP2K1, MAP3K1, MAP3K7, MAP3K8, MAPK1, MAPK10, MAPK14, MAPK3, MAPK8, MAPK9, MAPT, MATR3, MC2R, MCL1, MCM2, MCM3, MCM6, MCM7, MDM2, MDM4, MEF2C, MEFV, MEIS2, MEPCE, MET, MFAP1, MGAM, MIF, MITF, MKI67, MLANA, MLH1, MLXIPL, MME, MMP1, MMP12, MMP13, MMP14, MMP2, MMP3, MMP7, MMP8, MMP9, MPO, MRTFA, MST1R, MSX2, MT-CO1, MT-CO2, MT2A, MTHFD1, MTHFR, MTOR, MTPAP, MTR, MTREX, MTRR, MUC1, MVP, MYB, MYC, MYCN, MYH7, MYO5B, MYO6, MYOC, NAMPT, NAT2, NBN, NCALD, NCAM1, NCBP1, NCOA1, NCOA2, NCOA3, NCOR1, NEB, NEDD8, NEFM, NES, NEXMIF, NF1, NF2, NFE2L2, NFKB1, NFKBIA, NFYA, NGF, NGFR, NLRP12, NLRP3, NME1, NMT1, NOD1, NOD2, NODAL, NONO, NOS1, NOS2, NOS3, NOTCH1, NOTCH2, NPM1, NPPA, NPPB, NQO1, NR1H2, NR3C1, NR3C2, NR4A2, NR5A1, NRAS, NRG1, NRP1, NRP2, NSF, NT5E, NTF3, NTM, NTRK1, NTSR1, NUDT21, NUDT6, NUMA1, OCA2, OCRL, ODC1, OGDH, OLIG2, OPCML, OPTN, OSM, OVOL1, OXT, P2RX7, P4HB, PA2G4, PABPC1, PABPC4, PAK1, PAPOLA, PARP1, PAWR, PAX2, PAX5, PAX6, PAX9, PAXBP1, PBK, PCBP1, PCBP2, PCGF2, PCMTD1, PCNA, PCSK7, PDCD6IP, PDE4D, PDE5A, PDGFRA, PDHB, PDIA2, PDP1, PEBP1, PECAM1, PEX14, PGBD5, PGD, PGK1, PGM3, PGR, PHB2, PHF5A, PHKA2, PHYH, PIGN, PIK3C2A, PIK3C2B, PIK3CA, PIK3CD, PIK3CG, PIK3R1, PIN1, PITRM1, PITX1, PKD1, PKD2, PKHD1, PKM, PKP1, PLA2G2A, PLA2G4A, PLAT, PLAU, PLG, PLIN2, PLRG1, PLTP, PLXNA1, PLXNB1, PML, PMP2, PNN, POLB, POLD1, POLDIP3, POLE, POLG, POLR1C, POLR2A, POLR2B, POLR2E, POLR2F, POLR2H, POLR2L, POMC, PON1, PON2, POP1, POR, POTEF, POU2F1, POU2F2, POU3F4, PPARD, PPARG, PPARGC1A, PPBP, PPIA, PPIG, PPP1CC, PPP2CA, PPP2CB, PPP2R2B, PPP2R5D, PPP5C, PRDM1, PRDX2, PRDX3, PRF1, PRICKLE1, PRKAB1, PRKCA, PRKCB, PRKCD, PRKCG, PRKCH, PRKG1, PRKN, PRL, PRLR, PRMT5, PRPF19, PRPF4, PRPF40A, PRPF6, PRPF8, PRPH, PRRC2A, PSEN1, PSEN2, PSMC4, PTBP1, PTBP3, PTCH1, PTEN, PTGDR2, PTGS2, PTHLH, PTK2, PTK2B, PTPA, PTPN1, PTPN11, PTPN3, PTPRC, PTPRK, PTTG1, PVALB, PXN, PYDC2, QKI, RAB6A, RAC1, RAD21, RAD50, RAD51, RAD51B, RAF1, RAG1, RALY, RAN, RANBP1, RANBP9, RAPSN, RARB, RARS1, RB1, RBM10, RBM15, RBM17, RBM25, RBM39, RBM8A, RBMX, RBP4, RBX1, RELA, REN, RETN, RGMA, RGS3, RHBDD3, RING1, RIPK1, RIPK2, RNASE3, RNLS, RNPS1, RPE65, RPL36A-HNRNPH2, RPLP0, RPS27A, RPS6, RRAS, RREB1, RSRC1, RTCB, RUNX1, RUNX2, RUNX3, RUVBL1, RUVBL2, RXRA, RYR1, S100A1, S100A12, S100A4, S100A6, S100A7, S100B, S100P, S1PR1, SAA1, SAMHD1, SAP18, SBDS, SCN5A, SDHB, SELE, SELP, SEMA3A, SEMA3C, SERPINA1, SERPINA12, SERPINA3, SERPINC1, SERPINE1, SETD2, SF3A1, SF3A2, SF3B1, SF3B2, SF3B3, SF3B4, SF3B5, SFPQ, SFTPB, SGCB, SH2D1A, SHBG, SHMT1, SIRT1, SIRT3, SIRT6, SKI, SKP1, SLC10A1, SLC16A1, SLC17A5, SLC1A2, SLC22A2, SLC25A21, SLC25A5, SLC25A6, SLC2A1, SLC2A3, SLC2A4, SLC3A1, SLC4A1, SLC4A7, SLC5A5, SLC6A2, SLCO2B1, SMAD2, SMAD3, SMAD4, SMARCA2, SMARCA4, SMARCAL1, SMARCC2, SMC1A, SMC2, SMC3, SMC4, SMN1, SMN2, SMU1, SNAP23, SNCA, SNRNP200, SNRNP40, SNRNP70, SNRPA, SNRPB2, SNRPD2, SNRPE, SNRPF, SNRPN, SNU13, SNX15, SOAT1, SOCS3, SOD1, SOD2, SOX2, SOX6, SOX9, SP1, SPARC, SPARCL1, SPOP, SPP1, SRC, SRD5A1, SREBF1, SRRM1, SRRT, SRSF1, SRSF11, SRSF2, SRSF3, SRSF4, SRSF5, SRSF6, SRSF7, SRSF9, SRY, SSH2, SST, ST3GAL1, STAMBP, STAT1, STAT3, STAT5A, STAT5B, STAU1, STK11, STMN1, STS, STX1A, STXBP1, STXBP2, SULT2B1, SUPT5H, SUV39H1, SYK, SYNCRIP, SYP, TAAR5, TAB2, TACR1, TAF15, TARDBP, TAS1R2, TAS2R16, TAS2R50, TAT, TBL1X, TBL2, TBX21, TCF20, TCF4, TCF7, TCF7L2, TCN2, TERF2, TERT, TF, TFE3, TFF1, TFIP11, TFRC, TG, TGFA, TGFB1, TGFB3, TGFBR2, TGIF1, TGM1, TGM3, TH, THBS1, THOC1, THOC2, THOC3, THOC5, THOC6, THOC7, THRAP3, TIA1, TIMP1, TIMP2, TKT, TLR2, TLR3, TLR4, TLR7, TLR8, TLR9, TMCO1, TMPO, TNF, TNFAIP6, TNFRSF10B, TNFRSF11A, TNFRSF11B, TNFRSF1A, TNFRSF1B, TNFRSF25, TNFSF10, TNFSF11, TNFSF13B, TNXB, TOE1, TOLLIP, TOP2A, TOX3, TP53, TP73, TRA2B, TRADD, TRAF6, TRB, TRIM28, TRIM37, TRPM5, TSC2, TSPO, TUBA1B, TUBB, TUBB2A, TUBB3, TXN, TXN2, TXNL4A, TYMS, TYR, U2AF1, U2AF2, U2SURP, UBB, UBC, UBE2A, UBE2D1, UBE2D3, UBE2E3, UBE2L3, UBE2N, UBR1, UGT1A1, UPF3B, URI1, USF1, USP2, USP5, USP7, USP9X, VCAM1, VCP, VDAC1, VDR, VEGFA, VEGFC, VHL, VIM, VPS37D, WBP2, WDR82, WT1, WWP1, WWTR1, XDH, XIAP, XK, XPA, XRCC3, YBX1, YBX3, YWHAB, YWHAE, YWHAQ, YWHAZ, ZC3HAV1, ZEB1, ZHX2, ZMIZ1, ZMPSTE24, ZNF326, ZNF365, ZNF423, ZNF609
Column: Table_1.xlsx-XFBD-SLC6A4
Caption: repositories. The names of the repository/repositories and accession number(s) can be found in the article/**Supplementary Material**  Click here for additional data file

Genes (546): ABCC1, ABCE1, ABHD12, ACE, ACHE, ACIN1, ACTA1, ACTC1, ACVR2A, ADA, ADAM10, AGER, AGO2, AGTR2, AHR, AIFM1, AKAP8L, AKAP9, AKR1A1, AKR1B1, AKT1, ALB, ALDH9A1, ALPL, ALYREF, ANGPT2, ANPEP, ANXA5, AP1G1, AP2A2, AP2M1, AP2S1, AP4B1, APEX1, APOB, APOBEC3G, APOE, APP, AR, ARF6, ARPC2, ATF4, ATM, ATP2A2, ATP6AP1, ATP7A, ATR, B2M, BAG2, BAG3, BAG5, BAX, BCAM, BCAP31, BCAS3, BCL2, BCL6, BMP2, BRAF, BRD4, BSCL2, BSG, C9orf72, CAD, CALCA, CALR, CAMP, CAPN1, CAPRIN1, CASP3, CASP8, CAT, CCL11, CCL2, CCL3, CCL4, CCL5, CCL7, CCNT1, CCR3, CCR4, CCR5, CCR6, CD14, CD19, CD274, CD4, CD40LG, CD44, CD59, CD9, CD99, CDH3, CDK1, CDK2, CDK4, CEP290, CFD, CFH, CFL1, CFTR, CLU, COL14A1, COMT, CPA3, CRP, CSF2, CSF3, CSNK2A2, CST3, CTBP1, CTCF, CTLA4, CTNNA1, CTNNB1, CTSB, CTSL, CTTN, CUL1, CXCL1, CXCL8, CXCL9, CXCR3, CYB5A, CYB5R3, DARS1, DDB1, DDX17, DDX21, DDX39A, DDX39B, DDX3X, DHPS, DHX15, DHX9, DICER1, DKC1, DLD, DMD, DNAJB1, DNM2, DPP4, DYNLL1, EBNA1BP2, EDN1, EEF1A1, EEF2, EGFR, EIF2AK2, EIF3B, EIF3D, EIF3E, EIF3F, EIF3H, EIF3I, EIF3J, EIF4A3, ELAVL1, ELF3, ENO1, EPO, EPRS1, ERBB2, ERBB3, ERCC3, EZH2, F2, F3, F5, FAM120A, FANCD2, FAS, FASLG, FBN1, FCGR3A, FDFT1, FGFR1, FGFR2, FH, FHL2, FLT1, FMR1, FUS, FYN, G6PD, GALK1, GATA2, GBA1, GDF15, GLA, GLUD1, GNAI1, GNAI3, GNB2, GPT, GSK3B, GSTM1, GTF2I, GUSB, GZMB, HBA1, HDAC2, HDAC6, HIF1A, HLA-A, HLA-B, HLA-DRB1, HMGB1, HMGCR, HMOX1, HNF4A, HNRNPA0, HNRNPA1, HNRNPA2B1, HNRNPA3, HNRNPC, HNRNPH1, HNRNPH2, HNRNPH3, HNRNPK, HNRNPL, HNRNPM, HNRNPR, HP, HPRT1, HSD17B12, HSP90AA1, HSP90AB1, HSP90B1, HSPA1A, HSPA4, HSPA5, HSPA8, HSPD1, HSPE1, ICAM1, ICAM5, ICOSLG, IDH1, IDO1, IFIH1, IFNA1, IFNA2, IFNB1, IFNG, IGF1R, IGFBP3, IKBKB, IKBKG, IL10, IL13, IL15, IL17A, IL18, IL1A, IL1B, IL1R1, IL1RN, IL2, IL2RA, IL4, IL5, IL6, IL6R, IL6ST, IL7, ILF2, ILF3, IMMT, INS, IRF3, ISG15, ITGB1, ITIH4, ITK, ITPR1, JAK2, JUN, KDM4B, KHDRBS1, KIF5B, KIT, KPNA2, KRAS, KRT19, LACTB, LAG3, LAMA2, LARP1, LARP7, LDHB, LDLR, LEP, LGALS1, LGALS3, LMNA, LMNB1, LONP1, LOX, LPL, LRIG1, LRP2, LTF, LYN, MAGOH, MAL, MAN2A1, MANF, MAP2K1, MAP3K7, MAPK1, MAPK3, MAPT, MATR3, MCM2, MCM3, MCM7, MDM2, MEPCE, MET, MFAP1, MIF, MKI67, MME, MMP1, MMP12, MMP3, MMP8, MPO, MRTFA, MT-CO2, MTHFD1, MTHFR, MTOR, MTR, MTREX, MUC1, MYH7, MYO5B, MYO6, NAMPT, NBN, NCAM1, NCBP1, NEDD8, NF1, NF2, NFE2L2, NLRP12, NLRP3, NME1, NMT1, NOS3, NOTCH1, NOTCH2, NPPA, NPPB, NRAS, NRG1, NRP1, NRP2, NSF, NT5E, NTM, NUMA1, OCRL, OGDH, OPTN, P2RX7, P4HB, PA2G4, PABPC1, PABPC4, PARP1, PCBP2, PCNA, PDCD6IP, PDE4D, PDHB, PEBP1, PEX14, PGD, PHB2, PHF5A, PIK3C2A, PIK3R1, PITRM1, PKM, PLA2G2A, PLAT, PLAU, PLG, PLIN2, PLXNA1, POLD1, POLDIP3, POLG, POLR1C, PON2, POR, POTEF, PPBP, PPIA, PPIG, PPP2CA, PRDX2, PRDX3, PRF1, PRPF40A, PRPF6, PRPF8, PRRC2A, PSEN1, PSEN2, PSMC4, PTBP1, PTCH1, PTGDR2, PTPA, PTPN1, PTPN11, RAB6A, RAC1, RAD50, RAF1, RALY, RANBP9, RARS1, RBM10, RBM15, RBM39, RBMX, RBP4, RBX1, RELA, REN, RHBDD3, RIPK1, RNASE3, RTCB, RYR1, S100A12, S100A7, SAA1, SAMHD1, SAP18, SDHB, SELP, SERPINA1, SERPINC1, SERPINE1, SETD2, SFTPB, SGCB, SIRT1, SIRT3, SKP1, SLC25A21, SLC25A5, SLC25A6, SLC2A1, SLC4A1, SLC4A7, SLC6A4, SMAD2, SMARCA4, SMC1A, SMC2, SMC4, SMN1, SNAP23, SNRNP200, SNRNP70, SNRPA, SNRPB2, SOAT1, SOCS3, SPP1, SRC, SREBF1, SRRT, SRSF1, SRSF5, SRSF6, SRSF7, SRSF9, STAMBP, STAT1, STAT3, STAU1, SYNCRIP, TARDBP, TBL2, TCF7L2, TF, TFE3, TFRC, TGFB1, TGFBR2, THOC1, THOC2, THOC3, THOC5, THOC6, THRAP3, TIMP1, TLR2, TLR3, TLR4, TLR7, TLR8, TLR9, TMPO, TNF, TNFRSF10B, TNFRSF1A, TNFRSF1B, TNFSF10, TOLLIP, TOP2A, TP53, TRA2B, TUBB2A, TUBB3, U2AF2, UBC, URI1, USP7, USP9X, VCP, VDAC1, VDR, VEGFA, WBP2, WWP1, XDH, XK, YBX3, YWHAE, YWHAQ, YWHAZ, ZC3HAV1, ZMPSTE24, ZNF326, ZNF423, ZNF609
Column: Table_1.xlsx-Intersection_Gene_RC_5-Gene_Symbol
Caption: repositories. The names of the repository/repositories and accession number(s) can be found in the article/**Supplementary Material**  Click here for additional data file

Genes (32): ACE, APOE, AR, CCR5, CRP, CSF2, CXCL8, DPP4, EGFR, F2, F3, FCGR3A, HLA-A, IFNA1, IFNA2, IFNB1, IFNG, IL10, IL1B, IL2RA, IL4, IL6, INS, MUC1, NLRP3, NPPB, NRP1, TLR3, TLR4, TLR7, TNF, TNFRSF1B
Column: Table_1.xlsx-PPI_0_4-node1; Table_1.xlsx-PPI_0_4-node2
Caption: repositories. The names of the repository/repositories and accession number(s) can be found in the article/**Supplementary Material**  Click here for additional data file

Genes (18): AR, CCR5, CSF2, CXCL8, EGFR, F2, F3, IFNB1, IFNG, IL10, IL1B, IL4, IL6, MUC1, NLRP3, TLR3, TNF, TNFRSF1B
Column: Table_1.xlsx-PPI0_95-node1; Table_1.xlsx-PPI0_95-node2
Caption: repositories. The names of the repository/repositories and accession number(s) can be found in the article/**Supplementary Material**  Click here for additional data file

Paper: PMC9399524
